Paper: PMC11745319
Source: Rummagene, which extracts columns of genes from supplementary tables. Genes are given as human symbols even where the study used another organism, and not in the table's order.

Column: pnas.2421710122.sapp.pdf-9-Gene_symbol
Genes (6): HSPA6, STK3, FLNA, FOS, MKNK2, JUN

Column: pnas.2421710122.sapp.pdf-10-Gene_symbol
Genes (8): PRLR, COL1A1, CREB1, LPAR6, HSP90AA1, LAMA5, C8orf44-SGK3, KITLG
